Gene lists read by software from the paper's tables and supplementary files (Rummagene). Names were converted to human gene symbols, whatever the organism studied; row order is not kept.

Genes (956): AJM1, AOPEP, BBLN, BHLHE40, BICDL1, C8orf88, C9, CA1, CA10, CA11, CA13, CA14, CA4, CA5A, CA8, CAB39, CAB39L, CABIN1, CABLES1, CABP2, CACHD1, CACNA1D, CACNA1G, CACNA2D1, CACNA2D2, CACNA2D3, CACNB2, CACNB3, CACNG1, CACTIN, CACUL1, CACYBP, CADM2, CADM3, CADPS2, CALCOCO1, CALCRL, CALD1, CALHM2, CALM1, CALM2, CALM3, CALML4, CALML5, CALR, CALR3, CALY, CAMK1, CAMK1G, CAMK2D, CAMK2N1, CAMK2N2, CAMKK2, CAMKMT, CAMSAP2, CAMSAP3, CAMTA1, CAND1, CANT1, CANX, CAP1, CAPG, CAPN11, CAPN13, CAPN2, CAPN5, CAPN8, CAPNS1, CAPRIN1, CAPRIN2, CAPS2, CAPZA1, CAPZA2, CAPZB, CARD14, CARD18, CARD19, CARHSP1, CARM1, CARS2, CARTPT, CASC3, CASD1, CASKIN2, CASP12, CASP3, CASP6, CASP9, CAST, CASZ1, CAT, CATSPER3, CATSPERG, CAV2, CAV3, CBFA2T2, CBL, CBLB, CBLL1, CBLN2, CBR4, CBX1, CBX3, CBX4, CBX5, CBX6, CBX8, CC2D1B, CCDC102B, CCDC110, CCDC112, CCDC117, CCDC12, CCDC14, CCDC146, CCDC148, CCDC149, CCDC158, CCDC171, CCDC177, CCDC179, CCDC18, CCDC181, CCDC182, CCDC183, CCDC184, CCDC185, CCDC190, CCDC25, CCDC34, CCDC38, CCDC43, CCDC50, CCDC57, CCDC59, CCDC6, CCDC60, CCDC61, CCDC68, CCDC70, CCDC77, CCDC8, CCDC80, CCDC81, CCDC83, CCDC85C, CCDC9, CCDC90B, CCDC91, CCDC92, CCDC93, CCER1, CCKAR, CCL17, CCL22, CCL27, CCL4L2, CCM2, CCN1, CCN2, CCNA2, CCNB1, CCNB1IP1, CCND1, CCND3, CCNE1, CCNE2, CCNG1, CCNG2, CCNH, CCNI, CCNI2, CCNL1, CCNO, CCNT1, CCNY, CCNYL1, CCR1, CCR3, CCR4, CCR8, CCR9, CCRL2, CCSAP, CCSER1, CCT2, CCT3, CCT6B, CCZ1, CCZ1B, CD151, CD160, CD164, CD180, CD200, CD226, CD24, CD248, CD274, CD28, CD2AP, CD2BP2, CD300LG, CD320, CD34, CD36, CD37, CD3E, CD46, CD47, CD5, CD55, CD58, CD6, CD63, CD81, CD82, CD86, CD9, CD99, CDAN1, CDC14A, CDC16, CDC20, CDC20B, CDC23, CDC25A, CDC25B, CDC26, CDC27, CDC42, CDC42BPA, CDC42BPB, CDC42BPG, CDC42EP3, CDC42EP4, CDC42SE1, CDC42SE2, CDC5L, CDC6, CDC7, CDC73, CDCA4, CDCA7, CDH10, CDH11, CDH12, CDH17, CDH18, CDH19, CDH2, CDH20, CDH23, CDH26, CDH3, CDH6, CDH7, CDH9, CDHR2, CDIPT, CDK1, CDK10, CDK13, CDK14, CDK16, CDK17, CDK18, CDK2AP1, CDK4, CDK5R1, CDK5RAP1, CDK5RAP2, CDK5RAP3, CDK7, CDKAL1, CDKL1, CDKL3, CDKN1B, CDKN2AIP, CDKN2B, CDKN2C, CDKN2D, CDO1, CDON, CDR2, CDS1, CDV3, CDX1, CDX2, CDY1, CDY2B, CDYL2, CEACAM1, CEACAM16, CEACAM19, CEBPD, CECR2, CELA3B, CELF1, CELF3, CELF5, CELSR3, CEMIP, CENATAC, CENPC, CENPE, CENPF, CENPH, CENPN, CENPO, CENPU, CENPW, CEP112, CEP120, CEP128, CEP131, CEP152, CEP170B, CEP19, CEP192, CEP250, CEP290, CEP350, CEP41, CEP55, CEP57, CEP57L1, CEP70, CEP83, CEP97, CERCAM, CERK, CERS2, CERS4, CERS5, CERS6, CERT1, CETN1, CETN3, CFAP126, CFAP20, CFAP36, CFAP47, CFAP54, CFAP69, CFAP73, CFAP74, CFC1B, CFD, CFDP1, CFHR1, CFHR2, CFHR3, CFHR5, CFL1, CFTR, CGGBP1, CGN, CGRRF1, CH25H, CHAC1, CHAC2, CHAF1B, CHCHD4, CHCHD5, CHCHD6, CHD1L, CHD3, CHD4, CHD5, CHD6, CHD7, CHD8, CHD9, CHDH, CHGB, CHIC2, CHKA, CHML, CHMP1B, CHMP2B, CHMP3, CHMP4B, CHMP4C, CHMP6, CHN1, CHODL, CHP1, CHPT1, CHRAC1, CHRD, CHRDL2, CHRM1, CHRM2, CHRM3, CHRM5, CHRNA2, CHRNA5, CHRNA9, CHRNB1, CHRNB2, CHRNE, CHST12, CHST15, CHST2, CHST6, CHST7, CHST9, CHSY3, CHTOP, CHURC1, CIART, CIB1, CIB2, CIC, CIPC, CIRBP, CISD1, CISD2, CISD3, CISH, CIT, CITED2, CITED4, CIZ1, CKAP5, CKB, CKMT1A, CKMT1B, CKS2, CLASP2, CLASRP, CLCA1, CLCA2, CLCA4, CLCC1, CLCF1, CLCN3, CLCN5, CLCN6, CLDN10, CLDN14, CLDN4, CLDN7, CLDND1, CLEC14A, CLEC18B, CLEC2L, CLGN, CLHC1, CLIC1, CLIC3, CLIC4, CLIP1, CLIP4, CLK2, CLK3, CLMN, CLN8, CLNK, CLNS1A, CLPB, CLPP, CLPSL1, CLPTM1, CLPTM1L, CLPX, CLRN2, CLRN3, CLSPN, CLSTN1, CLSTN2, CLTC, CLTCL1, CLUL1, CLYBL, CMAS, CMBL, CMC1, CMC2, CMSS1, CMTM6, CMTM7, CMTM8, CMTR2, CMYA5, CNBD1, CNBP, CNDP1, CNDP2, CNEP1R1, CNFN, CNGA1, CNGB3, CNIH1, CNIH3, CNIH4, CNKSR2, CNKSR3, CNNM1, CNNM2, CNNM3, CNNM4, CNOT1, CNOT10, CNOT11, CNOT2, CNOT3, CNOT4, CNOT6, CNOT6L, CNOT7, CNOT8, CNP, CNPY2, CNPY3, CNR2, CNST, CNTD1, CNTLN, CNTN2, CNTN3, CNTN5, CNTNAP2, CNTNAP3, CNTNAP5, CNTRL, CNTROB, COA3, COASY, COBL, COG1, COG3, COG7, COL11A1, COL14A1, COL16A1, COL1A1, COL21A1, COL22A1, COL23A1, COL26A1, COL27A1, COL28A1, COL2A1, COL4A4, COL4A5, COL4A6, COL5A2, COL8A1, COLEC11, COLEC12, COLGALT1, COMMD1, COMMD2, COMMD3-BMI1, COMMD7, COMMD9, COMP, COMT, COMTD1, COPB2, COPG1, COPRS, COPS3, COPS4, COPS7A, COPZ1, COQ10B, COQ2, COQ5, COQ6, COQ7, COQ9, CORIN, CORO1C, CORO2A, CORO2B, CORO6, CORO7, COX10, COX11, COX14, COX16, COX17, COX18, COX20, COX4I2, COX5A, COX6A1, COX6C, COX7A2L, CP, CPA6, CPAP, CPB1, CPB2, CPD, CPEB3, CPEB4, CPED1, CPLX2, CPLX4, CPM, CPN1, CPNE5, CPNE8, CPNE9, CPO, CPOX, CPPED1, CPQ, CPSF3, CPSF6, CPT1A, CPT2, CPXCR1, CPXM1, CRABP1, CRABP2, CRADD, CRB1, CRB2, CRCP, CREB1, CREB3L1, CREB3L2, CREB5, CREBBP, CREBL2, CREBRF, CREBZF, CREG1, CRELD1, CRHR1, CRIM1, CRIP1, CRIP2, CRIPT, CRISP1, CRISP3, CRISPLD1, CRISPLD2, CRK, CRKL, CROCC, CROT, CRTAP, CRTC2, CRTC3, CRY1, CRY2, CRYBG3, CRYGB, CRYGS, CS, CSAD, CSDE1, CSF1, CSGALNACT1, CSMD3, CSNK1A1, CSNK1D, CSNK1E, CSNK1G1, CSNK1G3, CSNK2A1, CSPG4, CSPG5, CSPP1, CSRNP1, CSRNP3, CSRP1, CSRP2, CST4, CST7, CSTA, CSTB, CSTF3, CT47A6, CTAGE1, CTAGE15, CTBP2, CTC1, CTCF, CTDP1, CTDSP1, CTDSP2, CTDSPL, CTDSPL2, CTH, CTNNA1, CTNNB1, CTNNBIP1, CTNND1, CTNND2, CTPS1, CTRL, CTSH, CTSK, CTSZ, CTTN, CTTNBP2, CTU1, CTXN3, CUBN, CUEDC1, CUL2, CUL3, CUL4A, CUL4B, CUL7, CUTA, CUX1, CUX2, CWC22, CWC27, CWF19L2, CWH43, CX3CL1, CX3CR1, CXADR, CXCL13, CXCL17, CXCR5, CXXC1, CXXC4, CXorf38, CXorf51B, CYB561, CYB5A, CYB5B, CYB5D1, CYB5D2, CYB5R1, CYB5R3, CYBRD1, CYC1, CYCS, CYLC2, CYP20A1, CYP26B1, CYP27B1, CYP2C19, CYP2C8, CYP2R1, CYP39A1, CYP3A43, CYP46A1, CYP51A1, CYP7A1, CYSRT1, CYSTM1, CYTH1, CYTH2, CYTH3, DAAM1, DAB1, DAB2IP, DACH1, DACH2, DAD1, DAG1, DAGLB, DAOA, DAP, DAPK1, DAPK2, DAPL1, DAXX, DAZAP1, DAZAP2, DBF4, DBP, DBT, DCAF11, DCAF17, DCAF4L2, DCAF5, DCAF8, DCAF8L1, DCAKD, DCBLD2, DCK, DCLK2, DCLK3, DCLRE1C, DCN, DCP1A, DCP1B, DCP2, DCST1, DCT, DCTN1, DCTN4, DCTN6, DCUN1D1, DCUN1D2, DCUN1D4, DDAH1, DDAH2, DDB2, DDC, DDHD2, DDI2, DDIAS, DDIT4, DDIT4L, DDR1, DDR2, DDX10, DDX11, DDX23, DDX39A, DDX39B, DDX41, DDX42, DDX5, DDX50, DDX53, DDX6, DECR1, DECR2, DEDD, DEDD2, DEF6, DEF8, DEFA5, DEFB112, DEFB131A, DEFB136, DEGS1, DEGS2, DEK, DENND1A, DENND1B, DENND1C, DENND3, DENND4A, DENND4B, DENND4C, DENND6A, DENND6B, DENR, DEPDC1, DEPDC4, DEPDC5, DEPTOR, DERA, DERL1, DESI2, DET1, DEUP1, DGAT1, DGCR6, DGKB, DGKD, DGKG, DGKH, DGKI, DGKZ, DGUOK, DHCR24, DHDDS, DHDH, DHFR2, DHPS, DHRS12, DHRS13, DHRS2, DHRS3, DHRS7B, DHRS9, DHTKD1, DHX15, DHX29, DHX30, DHX36, DHX40, DHX9, DIABLO, DIAPH1, DICER1, DIDO1, DIO1, DIO2, DIP2B, DIPK2B, DIRAS2, DIS3, DISC1, DISP1, DIXDC1, DKK1, DKK3, DLAT, DLD, DLG1, DLG2, DLG3, DLG5, DLGAP1, DLGAP4, DLX1, DLX2, DLX3, DLX5, DMBX1, DMC1, DMRT1, DMRTA2, DMRTB1, DMTF1, DMXL1, DMXL2, DNA2, DNAAF2, DNAAF3, DNAH11, DNAH12, DNAH14, DNAH2, DNAH3, DNAH5, DNAH6, DNAH7, DNAH8, DNAH9, DNAJA2, DNAJB1, FBXW10B, HDHD5, IFT38, IHO1, KNL1, KYAT1, MCUB, MIA2, MIX23, ODAD1, PAXX, QNG1, RIGI, SPACA9, SPOUT1, TMEM121B, TMEM268, UTP25, WASHC3, XTBD1, YJU2, ZFTRAF1, ZNG1A, ZNG1B, ZNG1E, ZNG1F
Column: 41467_2026_77701_MOESM5_ESM.xlsx-Table_S3-Unnamed_1

Genes (928): ABRAXAS1, ALKAL1, ALKAL2, ARB2A, ATOSA, ATOSB, BICRA, CASTOR1, CASTOR2, CEP43, CFAP144, CIAO2A, CYRIB, DIPK1A, DIPK1C, DNAJB12, DNAJB2, DNAJB4, DNAJC1, DNAJC10, DNAJC13, DNAJC15, DNAJC16, DNAJC17, DNAJC21, DNAJC22, DNAJC25, DNAJC4, DNAJC5, DNAJC5B, DNAJC6, DNAJC9, DNAL1, DNALI1, DNASE1, DNASE1L3, DNASE2, DNASE2B, DNHD1, DNM1L, DNM2, DNMBP, DNMT3A, DNMT3B, DNPEP, DOCK10, DOCK4, DOCK5, DOCK7, DOCK8, DOCK9, DOK1, DOK4, DOK6, DONSON, DOT1L, DPAGT1, DPF3, DPH3, DPM1, DPP10, DPP9, DPY19L1, DPY19L2, DPY19L4, DPYS, DPYSL2, DRAM1, DRC3, DRC7, DRD3, DRGX, DSC1, DSC3, DSCAM, DSCC1, DSEL, DSG1, DSG2, DSG4, DSN1, DSP, DST, DSTN, DSTYK, DTD1, DTHD1, DTL, DTNB, DTWD1, DTWD2, DUOX1, DUSP1, DUSP10, DUSP12, DUSP14, DUSP15, DUSP16, DUSP18, DUSP19, DUSP23, DUSP26, DUSP29, DUSP3, DUSP4, DUSP6, DUSP7, DUT, DXO, DYDC2, DYNAP, DYNC1H1, DYNC1LI1, DYNC2H1, DYNLL1, DYNLRB1, DYNLRB2, DYNLT1, DYNLT3, DYRK1A, DYRK1B, DYRK3, DYSF, DZANK1, DZIP1, DZIP3, E2F2, E2F5, E2F7, E2F8, E4F1, EAPP, EBAG9, EBF1, EBF2, EBLN1, EBPL, ECE1, ECH1, ECHDC1, ECI1, ECI2, ECT2, ECT2L, EDA, EDA2R, EDAR, EDARADD, EDC3, EDEM1, EDEM2, EDEM3, EDIL3, EDN1, EDN2, EEA1, EED, EEF1A1, EEF2, EEF2K, EEF2KMT, EEIG1, EEIG2, EEPD1, EFCAB11, EFCAB12, EFCAB13, EFCAB14, EFCAB6, EFCAB7, EFEMP1, EFHB, EFHC1, EFHC2, EFHD1, EFNA1, EFNA2, EFNA3, EFNA4, EFNA5, EFNB1, EFNB3, EFR3A, EFTUD2, EGFL6, EGFR, EGLN1, EGLN2, EGLN3, EGR1, EGR3, EHBP1, EHF, EHMT1, EI24, EID1, EIF1, EIF1AD, EIF1AX, EIF2AK1, EIF2AK2, EIF2AK3, EIF2B2, EIF2B3, EIF2B5, EIF2D, EIF2S1, EIF2S2, EIF2S3, EIF3D, EIF3E, EIF3H, EIF3J, EIF4A1, EIF4A2, EIF4B, EIF4E, EIF4EBP1, EIF4EBP2, EIF4EBP3, EIF4ENIF1, EIF4G1, EIF5, EIF5A, EIF5AL1, EIF5B, EIF6, ELAC1, ELAC2, ELF1, ELF2, ELF3, ELF4, ELK1, ELK3, ELK4, ELL, ELL2, ELMO3, ELMOD2, ELMOD3, ELN, ELOVL1, ELOVL3, ELOVL4, ELOVL5, ELOVL6, ELOVL7, ELP3, ELP4, ELP5, ELP6, EMB, EMC4, EMC9, EMCN, EMD, EMG1, EMID1, EMILIN2, EMILIN3, EML1, EML4, EML5, EML6, EMP1, EMP2, EMP3, EMSY, ENAH, ENDOD1, ENDOU, ENHO, ENO1, ENOPH1, ENOSF1, ENOX1, ENOX2, ENPEP, ENPP2, ENPP3, ENPP5, ENSA, ENTPD4, ENTPD7, ENTREP2, ENY2, EOMES, EP400, EPAS1, EPB41, EPB41L1, EPB41L2, EPB41L4B, EPB41L5, EPC1, EPG5, EPHA2, EPHA3, EPHA5, EPHA6, EPHA7, EPHB1, EPHB3, EPHX1, EPHX2, EPHX3, EPHX4, EPM2AIP1, EPN1, EPN2, EPN3, EPOR, EPPK1, EPRS1, EPS15, EPS15L1, EPS8, EPS8L2, EPS8L3, EPSTI1, EPYC, EQTN, ERAP1, ERBB2, ERBB3, ERBB4, ERBIN, ERC1, ERC2, ERCC1, ERCC6L, ERCC6L2, ERF, ERGIC1, ERGIC2, ERH, ERI1, ERI3, ERICH1, ERICH2, ERICH5, ERMAP, ERMP1, ERN1, ERO1A, ERO1B, ERP29, ERP44, ERRFI1, ESCO1, ESCO2, ESD, ESPNL, ESRP1, ESRP2, ESRRA, ESYT1, ESYT2, ETAA1, ETF1, ETFA, ETFB, ETNK1, ETNK2, ETS2, ETV1, ETV2, ETV3, ETV4, ETV5, ETV6, EVA1B, EVA1C, EVI5, EVI5L, EVL, EVPL, EWSR1, EXD2, EXOC2, EXOC3L2, EXOC6, EXOC6B, EXOC8, EXOSC2, EXOSC7, EXPH5, EXT1, EXT2, EXTL1, EXTL2, EYA1, EYA3, EYA4, EZH1, F11R, F2, F2RL3, F3, F5, F9, FAAH, FAAP20, FAAP24, FABP12, FABP5, FABP7, FADS2, FAF1, FAHD2A, FAIM, FAIM2, FAM107B, FAM110A, FAM110B, FAM111A, FAM111B, FAM117A, FAM117B, FAM120A, FAM120AOS, FAM124B, FAM131A, FAM131C, FAM133A, FAM135A, FAM13A, FAM151B, FAM156B, FAM161A, FAM161B, FAM162A, FAM167A, FAM168A, FAM169A, FAM170A, FAM171A1, FAM171B, FAM174A, FAM174B, FAM177A1, FAM178B, FAM180A, FAM184A, FAM185A, FAM186B, FAM187B, FAM193A, FAM193B, FAM20B, FAM216B, FAM217A, FAM219B, FAM222A, FAM222B, FAM227B, FAM229A, FAM234B, FAM24A, FAM25A, FAM25G, FAM3C, FAM43A, FAM43B, FAM47A, FAM47B, FAM47C, FAM47E, FAM47E-STBD1, FAM50B, FAM53A, FAM76A, FAM76B, FAM81A, FAM81B, FAM86B1, FAM89B, FAM9A, FAM9B, FAM9C, FAN1, FANCE, FANCL, FANK1, FAR1, FAR2, FARP1, FARP2, FARS2, FASN, FASTKD2, FAT2, FAT3, FAXDC2, FBF1, FBH1, FBL, FBLN1, FBN2, FBP1, FBP2, FBRS, FBRSL1, FBXL12, FBXL14, FBXL17, FBXL19, FBXL2, FBXL4, FBXL5, FBXL8, FBXO10, FBXO11, FBXO15, FBXO16, FBXO17, FBXO21, FBXO22, FBXO25, FBXO27, FBXO28, FBXO31, FBXO32, FBXO33, FBXO38, FBXO4, FBXO40, FBXO42, FBXO46, FBXO8, FBXW11, FBXW5, FBXW7, FBXW8, FCAMR, FCGR1A, FCGR2A, FCHO1, FCHSD2, FCRL5, FDFT1, FDPS, FDX1, FDXACB1, FDXR, FECH, FEM1B, FEM1C, FER, FER1L5, FERMT2, FEZ2, FEZF1, FGD4, FGD5, FGF1, FGF10, FGF13, FGF7, FGFBP3, FGFR3, FGFRL1, FGGY, FGL1, FH, FHAD1, FHDC1, FHIP1A, FHIP1B, FHIP2A, FHIT, FHL5, FHOD1, FHOD3, FIBCD1, FIBIN, FIGN, FIGNL2, FILIP1, FILIP1L, FIP1L1, FKBP1A, FKBP1B, FKBP2, FKBP3, FKBP4, FKBP5, FKBP6, FKBP7, FKBP8, FKBPL, FKTN, FLAD1, FLCN, FLNA, FLNB, FLOT1, FLRT2, FLRT3, FLVCR2, FLYWCH1, FLYWCH2, FMNL3, FMO2, FMO4, FMO5, FMR1NB, FN1, FNBP1, FNBP1L, FNBP4, FNDC3A, FNDC3B, FNIP1, FNIP2, FNTA, FOCAD, FOLH1, FOS, FOSB, FOSL2, FOXA1, FOXB2, FOXC1, FOXD1, FOXD4, FOXD4L1, FOXD4L3, FOXD4L6, FOXH1, FOXJ2, FOXJ3, FOXN1, FOXN2, FOXN3, FOXN4, FOXO3, FOXO3B, FOXO6, FOXP1, FOXP2, FOXRED2, FPGS, FRA10AC1, FRAS1, FRAT2, FREM1, FREM3, FRG2, FRG2B, FRK, FRMD3, FRMD4B, FRMD6, FRMD7, FRMPD1, FRMPD2, FRMPD3, FRRS1, FRRS1L, FRS2, FRS3, FRY, FRYL, FSBP, FSCB, FSIP1, FSIP2, FSTL3, FSTL4, FSTL5, FTH1, FTO, FUBP1, FUCA2, FUNDC1, FUOM, FURIN, FUT1, FUT2, FUT5, FUT9, FUZ, FXR1, FXR2, FXYD3, FYCO1, FYN, FYTTD1, FZD1, FZD3, FZD4, FZD5, FZD7, FZD8, FZR1, G3BP2, G6PC1, G6PC2, G6PC3, GAB1, GAB2, GABARAP, GABARAPL1, GABPB2, GABRA1, GABRA3, GABRA6, GABRB2, GABRB3, GABRR3, GADD45A, GADD45B, GADD45G, GAK, GAL3ST1, GALC, GALE, GALK2, GALNT11, GALNT13, GALNT14, GALNT18, GALNT2, GALNT3, GALNT4, GALNT7, GALNT8, GALNTL5, GALNTL6, GALR1, GALT, GAPDH, GAPVD1, GAR1, GAREM1, GARIN2, GARIN6, GARNL3, GAS1, GAS2, GAS2L1, GAS2L3, GASK1B, GATA6, GATAD2A, GATAD2B, GATB, GATM, GBA1, GBA2, GBE1, GBF1, GBX2, GCAT, GCC2, GCDH, GCFC2, GCG, GCHFR, GCLC, GCLM, GCM1, GCNT1, GCNT2, GCNT4, GCOM1, GCSH, GDAP1, GDE1, GDF10, GDF11, GDF15, GDF9, GDI2, GDNF, GDPD4, GDPD5, GEM, GEMIN6, GET4, GFAP, GFER, GFI1, GFM1, GFPT1, GFRA2, GFRA3, GFRAL, GGA1, GGCT, GGH, GGNBP2, GGT1, GHDC, GHR, GHSR, GID4, GIGYF2, GIMAP5, GIMAP6, GINS2, GINS3, GIPC1, GIPR, GJA1, GJA10, GJC3, GK, GK5, GKN2, GLB1, GLCE, GLDC, GLDN, GLI1, GLI2, GLI4, GLIPR1, GLIPR1L2, GLIPR2, GLIS3, GLMN, GLO1, GLRA2, GLRA3, GLRX2, GLS, GLTP, GLUD1, GLUD2, GLUL, GLYAT, GLYATL1, GLYATL2, GLYATL3, GLYCTK, GM2A, GMFB, GMNC, GMNN, GMPPB, GMPR, GMPS, GNA12, GNA13, GNA14, GNAI1, GNAI2, GNAI3, GNAQ, GNAS, GNAT3, GNAZ, GNB1, GNB1L, GNB2, GNB4, GNE, GNG13, GNG4, GNL3, GNL3L, GNLY, GNMT, GNPDA1, GNPDA2, GNPNAT1, GNRH1, GNRH2, GNS, GOLGA1, GOLGA3, GOLGA4, GOLGA5, GOLGA6L4, HYCC2, INSYN2A, IQANK1, LRATD1, LRATD2, MCRIP1, MCRIP2, MIDEAS, MIGA1, MIGA2, MIMS2, MINDY1, MINDY2, MINDY3, MINDY4, NALF1, NIBAN1, NIBAN2, OTULINL, PHETA1, PIMREG, POFUT3, PRXL2B, PSME3IP1, RETREG1, RETREG2, RFLNA, RIPOR2, RUMY1, RUMY2, RUMY3, RUMY4, SACK1B, SACK1C, SACK1F, SHISAL2A, SHISAL2B, SINHCAF, SIRAL1, SIRAL2, SPATA31F1, TAFA2, TASOR, TASOR2, TENT5A, TENT5B, TOGARAM1, VCF1, VCF2, VPS26C, ZBED11
Column: 41467_2026_77701_MOESM5_ESM.xlsx-Table_S3-Unnamed_2

Genes (915): ARHGAP45, BLTP1, BPNT2, CFAP92, CILK1, CIP2A, CNMD, CRPPA, DENND11, ECPAS, ELAPOR1, ELAPOR2, GARRE1, GOLGA6L9, GOLGA7, GOLGA8A, GOLGB1, GOLIM4, GOLM1, GOLPH3, GOLPH3L, GOLT1A, GON4L, GOSR1, GOT1, GOT2, GP5, GP9, GPA33, GPALPP1, GPANK1, GPAT3, GPATCH2, GPATCH4, GPATCH8, GPBP1, GPBP1L1, GPC1, GPC5, GPC6, GPCPD1, GPD1L, GPD2, GPHN, GPHRA, GPHRB, GPI, GPIHBP1, GPM6A, GPR107, GPR108, GPR137, GPR137B, GPR142, GPR143, GPR146, GPR149, GPR153, GPR155, GPR158, GPR160, GPR162, GPR176, GPR179, GPR180, GPR19, GPR22, GPR35, GPR37, GPR37L1, GPR4, GPR52, GPR63, GPR68, GPR88, GPRC5A, GPRC5C, GPRC6A, GPRIN2, GPRIN3, GPSM3, GPT, GPT2, GPX1, GPX4, GRAMD1A, GRAMD1C, GRAMD2B, GRAMD4, GRAP, GRAPL, GRB10, GRB14, GRB2, GRB7, GREB1, GREB1L, GREM1, GRHL1, GRHL2, GRHL3, GRHPR, GRIA3, GRIA4, GRID1, GRID2, GRIK2, GRIK4, GRIN1, GRIN2D, GRIN3A, GRIP2, GRK6, GRPEL1, GRPEL2, GRTP1, GRWD1, GRXCR1, GSAP, GSDMA, GSDMD, GSE1, GSG1, GSK3A, GSK3B, GSR, GSTA1, GSTA2, GSTA3, GSTA4, GSTCD, GSTK1, GSTO2, GSTP1, GSTT1, GSTZ1, GSX2, GTF2A1, GTF2E1, GTF2E2, GTF2H2C, GTF2H4, GTF2H5, GTF2I, GTF2IRD1, GTF2IRD2, GTF3C2, GTF3C6, GTPBP1, GTPBP10, GTPBP3, GTPBP8, GTSF1, GTSF1L, GUCA1B, GUCA2A, GUCD1, GUCY1A2, GUCY2D, GUK1, GXYLT1, GYG1, GYS1, GYS2, GZF1, GZMB, H1-0, H2AC25, H2AJ, H2AP, H2BC15, H2BC18, H2BC9, H3-3B, H4C14, H4C16, H4C3, HACD1, HACD3, HACE1, HADH, HADHB, HAGHL, HAPLN1, HAPLN2, HAS3, HASPIN, HAVCR1, HAX1, HBEGF, HBP1, HBS1L, HCCS, HCFC2, HCLS1, HCN2, HCN3, HCRTR2, HDAC1, HDAC4, HDAC5, HDAC6, HDAC7, HDAC8, HDAC9, HDC, HDGF, HDGFL1, HDGFL2, HDHD3, HDLBP, HDX, HEATR1, HEATR5A, HEATR6, HEBP2, HECTD1, HECTD2, HECTD4, HEG1, HELB, HELLS, HEMK1, HERC1, HERC3, HERC4, HERC5, HERC6, HERPUD2, HES1, HES4, HES6, HEXB, HEXIM1, HEXIM2, HEY1, HEY2, HFM1, HGD, HGF, HGH1, HGSNAT, HHEX, HHIPL2, HHLA2, HIBADH, HIBCH, HIC2, HIF1A, HIF3A, HIGD1C, HILPDA, HINT1, HINT2, HIP1, HIP1R, HIPK2, HIPK3, HIPK4, HIRIP3, HIVEP1, HIVEP2, HJV, HK1, HK2, HLA-DMB, HLCS, HLF, HLX, HMBS, HMCES, HMCN1, HMG20B, HMGA1, HMGA2, HMGB1, HMGB2, HMGCLL1, HMGCR, HMGCS1, HMGCS2, HMGN1, HMGN2, HMGN4, HMGN5, HMGXB3, HMHB1, HMMR, HMOX1, HNF1A, HNF4G, HNMT, HNRNPA0, HNRNPA1L2, HNRNPC, HNRNPD, HNRNPDL, HNRNPF, HNRNPH1, HNRNPH3, HNRNPK, HNRNPL, HNRNPLL, HNRNPM, HNRNPU, HNRNPUL1, HOMER1, HOMER2, HOMER3, HOMEZ, HOOK1, HOOK2, HOOK3, HOPX, HOXB13, HOXB6, HOXC13, HOXC5, HOXC9, HP1BP3, HPD, HPGD, HPGDS, HPN, HPS1, HPS3, HPS5, HPSE2, HPX, HRC, HRCT1, HRH4, HRK, HS2ST1, HS3ST4, HS3ST5, HS6ST2, HSBP1L1, HSD11B1L, HSD11B2, HSD17B11, HSD17B12, HSD17B4, HSD17B6, HSD17B7, HSDL2, HSF2, HSFY2, HSH2D, HSP90AA1, HSP90AB1, HSPA12B, HSPA1B, HSPA2, HSPA4, HSPA4L, HSPA8, HSPA9, HSPB1, HSPB6, HSPB8, HSPBAP1, HSPBP1, HSPD1, HSPG2, HSPH1, HTN1, HTR1B, HTR1F, HTR3A, HTR3B, HTRA1, HTRA4, HUS1, HUS1B, HUWE1, HYAL2, HYAL3, HYKK, HYOU1, IARS2, IBA57, IBSP, IBTK, ICA1, ICAM3, ICAM5, ICE1, ICE2, ICMT, ICOS, ICOSLG, ID3, ID4, IDH1, IDH2, IDH3A, IDI1, IDO1, IDO2, IDS, IER2, IER3, IER3IP1, IER5, IER5L, IFFO2, IFI44, IFI44L, IFI6, IFIH1, IFNAR2, IFNGR1, IFNGR2, IFNK, IFNLR1, IFRD1, IFRD2, IFT140, IFT25, IFT27, IFT52, IFT57, IFT80, IFT88, IGF1, IGF2BP1, IGF2BP2, IGF2BP3, IGFBP3, IGFBP5, IGFBPL1, IGFLR1, IGHMBP2, IGLL1, IGLL5, IGSF23, IGSF3, IGSF8, IGSF9, IKBIP, IKBKE, IKZF2, IKZF3, IL11RA, IL12RB1, IL13RA1, IL15, IL17C, IL17RB, IL17RC, IL17RD, IL17RE, IL17REL, IL1B, IL1RAP, IL1RAPL1, IL20RA, IL20RB, IL22RA1, IL23R, IL24, IL27, IL31RA, IL34, IL36B, IL5RA, IL6R, IL6ST, ILDR1, ILF2, ILF3, IMMP2L, IMP3, IMPA1, IMPA2, IMPACT, IMPDH1, IMPG1, IMPG2, INA, INAFM1, INCENP, INF2, ING1, ING2, ING4, ING5, INHBB, INHBC, INIP, INMT, INO80, INO80C, INO80D, INPP4A, INPP4B, INPP5A, INPP5B, INPP5J, INPPL1, INSL3, INSL5, INSM2, INSR, INTS1, INTS10, INTS12, INTS2, INTS3, INTS4, INTS5, INTS6, INTS8, INTS9, INTU, IP6K1, IP6K2, IP6K3, IPMK, IPO11, IPO13, IPO5, IPO7, IPO8, IQCB1, IQCE, IQGAP1, IQGAP2, IQGAP3, IQSEC1, IQSEC2, IQUB, IRAK1BP1, IRAK2, IRAK4, IREB2, IRF1, IRF2, IRF2BP1, IRF2BP2, IRF2BPL, IRF5, IRF6, IRGC, IRS1, IRS2, IRX3, ISCU, ISG15, ISG20, ISG20L2, ISL1, ISOC1, ISOC2, IST1, ISY1, ITFG2, ITGA1, ITGA11, ITGA2, ITGA3, ITGA4, ITGA8, ITGA9, ITGAV, ITGB1, ITGB1BP1, ITGB3, ITGB3BP, ITGB5, ITIH6, ITLN2, ITM2B, ITPK1, ITPKA, ITPKB, ITPKC, ITPR2, ITPR3, ITPRIP, ITPRIPL2, ITSN1, ITSN2, IVD, IVNS1ABP, JADE1, JADE2, JADE3, JAGN1, JAK1, JAK2, JAK3, JAKMIP2, JARID2, JCAD, JDP2, JMJD1C, JMJD8, JMY, JOSD2, JPH1, JPT1, JTB, JUN, JUNB, JUND, JUP, KALRN, KANK1, KANK2, KANSL1, KANSL1L, KANSL2, KANSL3, KAT2B, KAT5, KAT6A, KAT6B, KAT8, KATNA1, KATNAL2, KATNBL1, KATNIP, KAZALD1, KBTBD2, KBTBD3, KBTBD4, KCMF1, KCNA6, KCNAB2, KCNC2, KCNC3, KCNC4, KCND2, KCNE3, KCNG1, KCNH3, KCNH5, KCNH6, KCNH8, KCNIP2, KCNIP3, KCNJ11, KCNJ3, KCNJ8, KCNK1, KCNK10, KCNK5, KCNK9, KCNMA1, KCNMB2, KCNMB4, KCNN1, KCNN2, KCNN3, KCNQ5, KCNS2, KCNU1, KCNV1, KCTD1, KCTD10, KCTD11, KCTD13, KCTD15, KCTD16, KCTD18, KCTD2, KCTD20, KCTD21, KCTD3, KCTD4, KCTD6, KCTD7, KCTD9, KDELR2, KDM2A, KDM2B, KDM3A, KDM4A, KDM4B, KDM4C, KDM5A, KDM5B, KDM6A, KDM6B, KDM7A, KDSR, KEAP1, KHDRBS1, KHDRBS2, KHSRP, KIAA0040, KIAA0232, KIAA0319L, KIAA0408, KIAA0513, KIAA0753, KIAA0825, KIAA0930, KIAA1210, KIAA1217, KIAA1549, KIAA1614, KIAA1671, KIAA1958, KIAA2013, KIDINS220, KIF11, KIF12, KIF13B, KIF14, KIF16B, KIF18A, KIF18B, KIF20A, KIF21A, KIF21B, KIF23, KIF25, KIF2C, KIF3C, KIF5B, KIF9, KIFAP3, KIFBP, KIFC1, KIFC3, KITLG, KL, KLC2, KLC4, KLF10, KLF11, KLF13, KLF15, KLF17, KLF3, KLF4, KLF5, KLF6, KLF7, KLF9, KLHDC10, KLHDC2, KLHDC3, KLHDC4, KLHDC8A, KLHDC8B, KLHL1, KLHL12, KLHL13, KLHL15, KLHL20, KLHL22, KLHL23, KLHL24, KLHL25, KLHL26, KLHL28, KLHL31, KLHL35, KLHL38, KLHL4, KLHL8, KLK1, KLK13, KLK15, KLK2, KLK3, KLK4, KLLN, KLRB1, KLRC2, KLRC3, KLRF2, KLRK1, KMO, KMT2A, KMT2C, KMT2D, KMT5A, KMT5C, KNG1, KNOP1, KPNA2, KPNA3, KPNA4, KPNA6, KPNA7, KPNB1, KRABD3, KRAS, KREMEN1, KREMEN2, KRR1, KRT14, KRT15, KRT18, KRT19, KRT20, KRT39, KRT73, KRT8, KRT80, KRTAP10-5, KRTAP3-1, KRTAP5-11, KRTAP5-7, KRTAP9-2, KRTCAP2, KSR2, KTI12, KTN1, KYNU, L1TD1, L3HYPDH, LACTB2, LAD1, LAG3, LAMA3, LAMB1, LAMB2, LAMB4, LAMC1, LAMC2, LAMP1, LAMP2, LAMP3, LAMTOR1, LANCL1, LANCL2, LAP3, LAPTM4A, LARP1, LARP1B, LARP4, LARP4B, LARS1, LARS2, LASP1, LATS1, LATS2, LBH, LBR, LCLAT1, LCOR, LCORL, LDB1, LDHA, LDHB, LDHD, LDLRAD1, LDLRAD4, LDLRAP1, LEAP2, LEF1, LEFTY2, LEKR1, LEMD3, LENG1, LENG9, LEO1, LEPR, LEPROT, LETM2, LETMD1, LFNG, LGALS1, LGALS3, LGALS3BP, LGALS4, LGALS8, LGALSL, LGI1, LGMN, LGR5, LGSN, LHFPL2, LHPP, LHX2, LHX6, LHX9, LIG1, LIMA1, LIMCH1, LIMD1, LIMD2, LIMK2, LIMS1, LIMS3, LIN28A, LIN54, LIN7A, LIN7B, LIN9, LNPK, MACF1, MACROH2A1, MARF1, MATCAP1, MATCAP2, MRPL58, MYORG, NHSL3, PATJ, QTMAN, RELCH, RESF1, SANBR, SLC60A2, TAMALIN, TMEM131L, VIRMA, ZNF875
Column: 41467_2026_77701_MOESM5_ESM.xlsx-Table_S3-Unnamed_3

Genes (960): CIAO3, COXFA4, COXFA4L2, DNAAF6, NACA, NACA2, NACAD, NACC1, NACC2, NADK2, NAGA, NAGLU, NAGS, NAMPT, NANP, NAP1L1, NAP1L3, NAP1L4, NAPA, NAPEPLD, NAPG, NAPRT, NASP, NAT1, NAT10, NAT16, NAT2, NAV1, NAV3, NBAS, NBEA, NBEAL1, NBEAL2, NBL1, NBN, NBPF1, NBPF11, NBPF12, NBPF15, NBPF20, NBPF3, NBPF9, NCALD, NCAM2, NCAPG, NCAPG2, NCAPH, NCAPH2, NCBP1, NCCRP1, NCEH1, NCF1, NCF2, NCK2, NCKAP1, NCMAP, NCOA1, NCOA2, NCOA3, NCOA4, NCOA5, NCOA6, NCOA7, NCOR1, NCOR2, NCR3LG1, NCSTN, NDE1, NDEL1, NDN, NDRG1, NDRG4, NDST1, NDST2, NDST3, NDST4, NDUFA10, NDUFA11, NDUFAF3, NDUFAF6, NDUFB4, NDUFB9, NDUFC1, NDUFC2, NDUFS2, NDUFS4, NDUFV2, NECAP1, NEDD1, NEDD4L, NEDD9, NEFH, NEGR1, NEK1, NEK10, NEK11, NEK2, NEK4, NEK6, NEK7, NEK9, NELL2, NEMF, NEMP1, NEMP2, NENF, NEO1, NES, NET1, NETO1, NEU1, NEU3, NEURL1B, NEURL3, NEURL4, NEUROD1, NF2, NFASC, NFAT5, NFATC1, NFATC3, NFATC4, NFE2L1, NFE2L3, NFIA, NFIB, NFIC, NFIX, NFKB1, NFKBIA, NFKBIZ, NFU1, NFYA, NFYC, NGDN, NGEF, NGLY1, NGRN, NHEJ1, NHERF4, NHLRC2, NHSL1, NICN1, NID1, NIM1K, NIN, NINJ1, NIPA2, NIPAL2, NIPAL3, NIPBL, NIPSNAP1, NIPSNAP3B, NIT1, NIT2, NKAIN1, NKPD1, NKTR, NKX1-1, NKX2-3, NKX2-5, NKX2-8, NKX3-1, NKX6-3, NLGN1, NLRC3, NLRP6, NLRP8, NMBR, NMD3, NME6, NME7, NME9, NMNAT2, NMRAL1, NMRK1, NNAT, NNMT, NOCT, NODAL, NOL10, NOL11, NOL3, NOL4, NOL6, NOL8, NOLC1, NOP2, NOP56, NOS1, NOSIP, NOTCH2, NOTCH2NLA, NOTCH4, NOVA1, NOX4, NOX5, NPAS1, NPAS2, NPAS3, NPAS4, NPC1, NPC2, NPDC1, NPEPPS, NPFFR2, NPLOC4, NPM1, NPM3, NPNT, NPTN, NPVF, NPW, NPY, NQO1, NR1D2, NR1H3, NR1H4, NR1I2, NR2C1, NR2E1, NR2F1, NR2F6, NR3C1, NR4A1, NR5A2, NR6A1, NRARP, NRAS, NRBP1, NRBP2, NRCAM, NRDC, NREP, NRG1, NRG3, NRGN, NRIP1, NRM, NRP1, NRSN1, NRSN2, NRXN1, NSFL1C, NSL1, NSMAF, NSMCE2, NSMCE3, NSMF, NSUN6, NSUN7, NT5C1B, NT5C2, NT5C3A, NT5DC1, NT5DC3, NT5E, NTMT1, NTN4, NTNG1, NTNG2, NTPCR, NTS, NUAK2, NUB1, NUBP1, NUCB1, NUCB2, NUCKS1, NUCLEOLIN, NUDCD1, NUDT12, NUDT13, NUDT14, NUDT16, NUDT17, NUDT3, NUDT4, NUDT8, NUDT9, NUF2, NUFIP1, NUFIP2, NUMA1, NUMB, NUP107, NUP133, NUP153, NUP155, NUP188, NUP210, NUP210L, NUP35, NUP42, NUP62, NUP85, NUP93, NUP98, NUPR1, NUTF2, NUTM2A, NUTM2B, NVL, NWD1, NWD2, NXN, NXPE3, NXPH1, NXPH2, NXPH4, NXT1, NXT2, NYAP2, NYX, OAS2, OASL, OAT, OAZ2, OAZ3, OCA2, OCEL1, OCIAD1, OCLN, OCRL, ODC1, ODF1, ODF2, ODF4, OGFOD2, OGG1, OGN, OGT, OLAH, OLFM2, OLFM3, OLFML2B, OLIG3, OMP, ONECUT2, OPA3, OPALIN, OPCML, OPHN1, OPN5, OPRK1, OPTN, OR10AD1, OR10P1, OR11H12, OR13F1, OR13H1, OR1J1, OR1K1, OR2A25, OR2A4, OR2F1, OR2K2, OR4A47, OR4D9, OR51D1, OR51E2, OR8B12, ORAI1, ORAI2, ORAI3, ORC2, ORC4, ORC5, ORC6, ORMDL1, ORMDL2, ORMDL3, OS9, OSBP, OSBPL10, OSBPL11, OSBPL1A, OSBPL6, OSBPL8, OSER1, OSGIN1, OSGIN2, OSR2, OSTC, OSTF1, OSTN, OTOGL, OTOR, OTUB1, OTUD1, OTUD3, OTUD5, OTUD7B, OTULIN, OTX1, OVCH1, OVOL2, OXA1L, OXCT2, OXNAD1, OXR1, OXSR1, OXTR, P2RX4, P2RX7, P2RY1, P2RY12, P2RY2, P3H3, P3H4, P4HA3, P4HB, P4HTM, PA2G4, PAAF1, PABPC1, PABPC4L, PABPC5, PABPN1, PACRG, PACRGL, PACS1, PACSIN1, PACSIN2, PAFAH1B1, PAFAH1B2, PAFAH1B3, PAG1, PAGR1, PAICS, PAIP1, PAIP2, PAIP2B, PAK1, PAK2, PAK4, PAK6, PALM, PAM, PAN2, PANK1, PANK2, PAOX, PAPOLA, PAPPA2, PAPSS1, PAPSS2, PAQR4, PAQR5, PAQR7, PAQR8, PARD3, PARD3B, PARD6B, PARL, PARN, PARP1, PARP14, PARP15, PARP16, PARP8, PARP9, PARPBP, PARS2, PARVA, PARVB, PATE4, PATL1, PATL2, PATZ1, PAWR, PAX6, PAX9, PAXBP1, PBOV1, PBX1, PBX3, PBXIP1, PC, PCBD1, PCBP2, PCBP4, PCCA, PCCB, PCDH1, PCDH10, PCDH11X, PCDH15, PCDH17, PCDH18, PCDH20, PCDH7, PCDH9, PCDHAC2, PCDHB1, PCDHB6, PCED1B, PCF11, PCGF1, PCGF2, PCIF1, PCK2, PCLO, PCM1, PCMTD1, PCMTD2, PCNP, PCNT, PCNX1, PCNX4, PCOLCE2, PCP4, PCSK1, PCSK4, PCSK6, PCSK7, PCTP, PCYT1A, PDCD10, PDCD2, PDCD4, PDCD6IP, PDCL3, PDE11A, PDE12, PDE1A, PDE1B, PDE3A, PDE3B, PDE4A, PDE4B, PDE4D, PDE4DIP, PDE5A, PDE7B, PDE8A, PDE8B, PDE9A, PDGFB, PDGFRL, PDHA2, PDHB, PDHX, PDIA4, PDIA5, PDIK1L, PDK3, PDK4, PDLIM3, PDLIM5, PDLIM7, PDP1, PDPK1, PDS5A, PDS5B, PDSS2, PDXDC1, PDXK, PDZD9, PDZK1, PDZK1IP1, PDZRN3, PEA15, PEAK1, PEBP1, PEBP4, PEG10, PELI2, PELO, PEMT, PEPD, PER1, PER2, PERP, PES1, PET117, PEX10, PEX11B, PEX11G, PEX13, PEX14, PEX16, PEX19, PEX2, PEX26, PEX3, PEX5, PFDN1, PFKFB1, PFKFB3, PFKFB4, PFKM, PFN1, PFN2, PFN3, PGAM2, PGAM4, PGAM5, PGAP1, PGAP2, PGBD2, PGBD3, PGBD5, PGC, PGD, PGF, PGGT1B, PGM1, PGM2, PGM2L1, PGM3, PGP, PGPEP1L, PGRMC2, PHACTR2, PHACTR4, PHAX, PHB1, PHB2, PHC1, PHC2, PHC3, PHEX, PHF1, PHF12, PHF13, PHF14, PHF19, PHF2, PHF20, PHF21A, PHF23, PHF3, PHF7, PHF8, PHGR1, PHIP, PHKG1, PHKG2, PHLDA1, PHLDA2, PHLDA3, PHLDB1, PHLDB3, PHLPP1, PHPT1, PHYHD1, PI15, PI4K2A, PI4KA, PI4KB, PIAS1, PIAS2, PIAS3, PICALM, PICK1, PIGA, PIGK, PIGM, PIGN, PIGP, PIGS, PIGU, PIGV, PIGX, PIK3AP1, PIK3C2A, PIK3C2B, PIK3C3, PIK3CA, PIK3CB, PIK3IP1, PIK3R1, PIK3R2, PIK3R3, PIK3R4, PIKFYVE, PIM1, PIM2, PIM3, PIN1, PIP4K2A, PIP4K2B, PIP4K2C, PIP5K1A, PIPOX, PISD, PITPNC1, PITPNM2, PITPNM3, PITRM1, PITX1, PITX2, PJA1, PJA2, PKD1L1, PKD2, PKD2L2, PKDCC, PKHD1, PKIA, PKIB, PKIG, PKM, PKMYT1, PKN2, PKNOX1, PKNOX2, PKP1, PKP2, PKP3, PLA1A, PLA2G1B, PLA2G4A, PLA2G4F, PLA2G6, PLA2G7, PLAAT3, PLAC8, PLAUR, PLBD2, PLCB1, PLCB3, PLCB4, PLCD1, PLCG1, PLCG2, PLCH1, PLCL1, PLCL2, PLD1, PLD6, PLEC, PLEK2, PLEKHA2, PLEKHA4, PLEKHA5, PLEKHA6, PLEKHA7, PLEKHB1, PLEKHD1, PLEKHF1, PLEKHF2, PLEKHG3, PLEKHG5, PLEKHG6, PLEKHG7, PLEKHH1, PLEKHH2, PLEKHH3, PLEKHM3, PLEKHO1, PLEKHO2, PLEKHS1, PLIN1, PLIN3, PLIN5, PLK3, PLN, PLOD1, PLOD2, PLPP1, PLPP3, PLPP4, PLPP5, PLPP6, PLS1, PLS3, PLSCR1, PLSCR2, PLSCR4, PLSCR5, PLTP, PLVAP, PLXDC1, PLXNA1, PLXNA2, PLXNA4, PLXNB1, PLXNB2, PLXNC1, PLXND1, PM20D2, PMAIP1, PMCH, PMEL, PMEPA1, PMF1-BGLAP, PMM1, PMP2, PMS2, PMVK, PNISR, PNKD, PNKP, PNLIPRP3, PNMA1, PNMA2, PNMA6A, PNN, PNOC, PNP, PNPLA4, PNPLA8, PNPO, PNPT1, PNRC1, PNRC2, POC1A, POC1B, POF1B, POGK, POGZ, POLD2, POLD4, POLE3, POLE4, POLI, POLN, POLR1A, POLR1E, POLR2E, POLR2G, POLR2H, POLR2I, POLR2J, POLR2J2, POLR2J3, POLR2K, POLR2M, POLR3A, POLR3B, POLR3GL, POLR3H, POMK, PON1, PON2, POPDC2, POPDC3, POR, POT1, POTEA, POTEB2, POTEC, POTED, POTEE, POTEF, POTEI, POTEJ, POU1F1, POU2F1, POU3F2, POU3F4, POU5F2, POU6F1, PPA2, PPARD, PPARGC1B, PPCDC, PPCS, PPFIA2, PPFIA3, PPFIBP1, PPFIBP2, PPIAL4A, PPIAL4C, PPIAL4D, PPIAL4E, PPIB, PPIE, PPIH, PPIL2, PPIL3, PPM1A, PPM1B, PPM1D, PPM1E, PPM1G, PPM1H, PPM1J, PPM1K, PPM1L, PPOX, PPP1CB, PPP1CC, PPP1R11, PPP1R12A, PPP1R12B, PPP1R13L, PPP1R14C, PPP1R15A, PPP1R15B, PPP1R18, PPP1R1B, PPP1R1C, PPP1R2, PPP1R21, PPP1R2C, PPP1R35, PPP1R36, PPP1R37, PPP1R3A, PPP1R3B, PPP1R3E, PPP1R8, PPP1R9A, PPP1R9B, PPP2CA, PPP2R1A, PPP2R1B, PPP2R2A, PPP2R3A, PPP2R5A, PPP2R5C, PPP2R5E, PPP3R1, PPP3R2, PPP4R1, PPP4R2, PPP4R3A, PPP4R3B, PPP5C, PPP6R1, PPP6R3, PPTC7, PRADC1, PRCC, PRCD, PRDM1, PRDM10, PRDM14, PRDM9, PRDX1, PRDX3, PRDX4, PRELID3A, PRELP, PREP, PRG4, PRICKLE1, PRICKLE2, PRICKLE3, PRIM1, PRIM2, PRKAA1, PRKAB1, PRKAB2, PRKACB, PRKAG1, PRKAG2, PRKAR1A, PRKAR1B, PTPA, SAXO4, SLC66A1, SLC66A2, SLC66A3, STN1, TENT2, TENT4B
Column: 41467_2026_77701_MOESM5_ESM.xlsx-Table_S3-Unnamed_6

Paper: PMC13669353 (part 2 of 3)
